Paper: PMC11027900
Gene lists read by software from the paper's tables and supplementary files (Rummagene). Names were converted to human gene symbols, whatever the organism studied; row order is not kept.

Column: fnmol-17-1376681.nxml-Table_1-Gene
Genes (7): TBP, GRIA2, HPRT1, PPIA, DLG4, GRIA1, BDNF
